Paper: PMC9472457
Source: Rummagene, which extracts columns of genes from supplementary tables. Genes are given as human symbols even where the study used another organism, and not in the table's order.

Column: main.nxml--Main_potential_genetic_cause_of_IEI
Genes (22): NLRP1, BACH2, STXBP2, IFNAR1, DNMT3B, NFKB1, CFH, CFTR, IL7R, TERT, PIK3CD, TICAM1, UNG, CFHR1, CASP10, SH3KBP1, PIGA, NOTCH1, BTK, IL37, IKZF1, TBX1

Column: main.nxml--Potential_modifiers_in_antiviral_immunity-related_pathways
Genes (10): SRP72, BCL11B, KMT2A, CLEC16A, NOTCH1, KMT2D, SAMD9, TCF3, BLK, ERCC6L2

Column: main.nxml--Unnamed_5
Genes (10): TNFRSF11A, NLRP2, IL36R, AP1S3, MAP3K6, MEFV, NCSTN, NLRC4, NLRP1, PSTPIP1
